Paper: PMC9805686
Source: Rummagene, which extracts columns of genes from supplementary tables. Genes are given as human symbols even where the study used another organism, and not in the table's order.

Column: 12859_2022_5122_MOESM8_ESM.xls-Hoja1-Gene; 12859_2022_5122_MOESM8_ESM.xls-Hoja1-symbol
Caption: (CRB: 0000004) and Positive hit with Peroxidized Lipids (Liperfluo Intensity) in Glutamatergic Neuron (CRB: 000000**8**)  Additional file 8: Table S7. Genetic variants detected from Epi25 whole-exome sequencing in epilepsy predicted genes. Data and number of genetic variants from the Epi25 whole-exome sequencing (WES) case-control study of each epilepsy gene predicted, we obtained 665 genetic variants in cases and 446 in controls
Genes (209): ABCF3 ABR ACTA2 ACTN4 ACVR1B ACVR2A ADAM10 AGO1 AGO2 AKT3 ANKRD17 ANKS1B AP2A1 AP2M1 ARID1B ATP1A1 ATP2A2 ATP2B1 BTK CACNA1D CACNA1I CADPS CAMK1D CAMK2A CARM1 CASZ1 CDK19 CELF2 CHD3 CHD4 CHD8 CLCN3 CLCN5 CLTC CNNM2 COL1A1 CREBBP CRMP1 CTBP1 CTNNA1 CYLD DAG1 DCLK1 DDB1 DDX23 DDX39B DDX3X DDX46 DKC1 DLG4 DNM2 DPYSL2 DROSHA EFTUD2 EIF3D EIF4A1 ELAVL4 ELMO1 EPHA4 ESR1 EZH1 FBXW11 FBXW7 FYN GALT GDI1 GK GNAL GRIA1 GRIA4 GRM4 GSK3B HCFC1 HECW1 HIPK2 HK1 HMGCR HMGCS1 HPRT1 HSPA8 HUWE1 INO80 INSR ITPR1 JAG1 JAG2 KCNC2 KCND3 KCNF1 KCNH1 KCNH3 KCNH4 KCNH7 KCNJ3 KCNN3 KCNV1 KDM5C KHSRP KIF1A KIF3A KIF5A KIF5C KLHL15 LAS1L LHX6 LRP1 LTBP3 LYN MAP2K1 MAPKAP1 MED12 MED13L MEN1 MINK1 MLLT3 MMP16 MSL2 MSN MYH9 MYO9B MYT1L NAB2 NCKAP1 NF1 NF2 NFASC NFIA NLK NMNAT2 NRXN3 NSDHL OGT OTUD5 PAK3 PAX6 PDE2A PDE4B PDS5B PIK3CA PLCL2 PLS3 POU2F2 PPARD PPP2CA PPP2R5E PRKACB PRKAG2 PRKAR1A PRKCA PRKCB PRMT1 PRMT8 PRPS2 PSMC3 PSMC6 PSMD1 PSMD3 PTPN11 RAB11FIP4 RARA RARB RB1 RBM10 RCC2 ROCK2 RPS6KA3 RPTOR RYR2 SATB2 SBNO2 SIX4 SLC12A6 SMAD3 SMAD4 SMARCA4 SMARCAD1 SMARCD1 SMU1 SNAP25 SRC STAG2 STAT2 STAT3 SUPT6H SYMPK TAF1 TAOK1 TARDBP TBL1XR1 TBR1 TGFBR1 THOC2 THRB TOP1 TRMT1 TRPC5 TUBB UBR4 UBR5 UBTF UBXN7 UHRF2 UPF1 USP9X VAV1 WDR13 WDR45 XPO1 YAP1
